Gene lists read by software from the paper's tables and supplementary files (Rummagene). Names were converted to human gene symbols, whatever the organism studied; row order is not kept.

Genes (6): ABO ACE2 IFITM3 PEDS1-UBE2V1 TLR7 TMPRSS2
Column: 40246_2020_Article_290.nxml--Gene_s
Caption: A summary of reported associations between human genes and differing severity of COVID-**1**  Summary of reported associations between human genes and COVID-19ABOACE2ApoEHLAIFITM3SLC6A20, LZTFL1, CCR9, FYCO1, CXCR6, XCR1TLR7TMEM189-UBE2V1TMPRSS2

Paper: PMC7578581
